Paper: PMC10308376 (part 1 of 2)
Gene lists read by software from the paper's tables and supplementary files (Rummagene). Names were converted to human gene symbols, whatever the organism studied; row order is not kept.

Column: Table_8.XLSX-Table_S8-Supplementary_Table_S8_RBP-ASE_regulatory_network_in_AD
Caption: ALYREF, RBFOX2, DDX54, KHDRBS1, and YWHAG RBPs modulated 9,918 ASE events (Figure 5D and **Supplementary Table 8**)  Click here for additional data file
Genes (25): ACIN1, ALYREF, DDX54, DKC1, FBL, GNL3, HNRNPA2B1, KHDRBS1, KHDRBS2, LARP7, LIN28B, LSM11, MOV10, MSI2, PTBP1, QKI, RBFOX2, RBM47, RBM6, RO60, SLTM, VIM, YWHAG, ZFP36, ZNF184

Column: Table_7.XLSX-Table_S7-Supplementary_Table_S7_RBP-ASE_regulatory_network_in_AsymAD
Caption: three downregulated (KHDRBS2, ALYREF, and FTO) RBPs modulated 5,190 ASE events (Figure 5A and **Supplementary Table 7**)  Click here for additional data file
Genes (7): ALYREF, FTO, KHDRBS2, QKI, RBM47, RBM6, TENT4B

Column: Table_5.XLSX-Table_S5-Unnamed_7
Caption: all samples, including seven different ASE types, i.e., alternative 3’ splice site (A3), alternative **5**  Click here for additional data file
Genes (826): AADAT, AASS, ABCA2, ABHD14B, ACAA1, ACACB, ACAD11, ACOT7, ACSBG1, ACSL6, ACYP1, ADAM15, ADAM22, ADAR, ADCY4, ADD3, ADGRG1, AFDN, AFG2B, AKTIP, ALDH3A2, ALDOA, ALG2, ALS2CL, AMN1, AMPD3, AMZ1, ANK2, ANK3, ANKRD17, ANKRD65, ANKS1B, ANKS6, AP1G1, AP1M1, AP3S1, APEH, APH1A, APLP1, APLP2, APP, ARHGDIA, ARID1B, ARID2, ARID4B, ARL6IP4, ARPP21, ASCC1, ASIC1, ASRGL1, ASTE1, ATF1, ATF2, ATF3, ATG16L2, ATMIN, ATP1A1, ATP1B1, ATP1B3, ATP2C1, ATP2C2, ATP5MC2, ATRAID, ATXN2, ATXN2L, B3GAT1, B4GALNT1, B4GALT2, BAX, BAZ2B, BCAN, BCAR1, BCL2L13, BCS1L, BIVM, BLOC1S6, BRAT1, BTN3A2, BUD31, C10orf88, C12orf76, C18orf32, C19orf12, C19orf25, C1QTNF5, C2CD2, CAAP1, CABP1, CACNA1A, CACNA2D2, CAD, CAMK2B, CAPN2, CARHSP1, CARMIL1, CARMIL2, CASP10, CC2D1A, CCDC102B, CCDC24, CCNC, CCND3, CCNL2, CCNT2, CCS, CCT6A, CD200, CD44, CDC16, CDC25B, CDH11, CDK18, CDK2AP1, CDK5RAP3, CDKN2A, CELF4, CENPN, CENPT, CENPV, CEP63, CERS1, CFAP36, CFAP410, CHTOP, CIAO1, CIBAR1, CITED2, CIZ1, CKB, CLASP2, CLASRP, CLDN11, CLK2, CLNS1A, CLPB, CLU, CMC2, CMTM1, CNNM1, CNOT3, CNOT8, CNTROB, COBL, COL18A1, COMT, COPS7A, COX18, COX5A, CPLANE1, CPM, CPSF4, CRB1, CREB3L4, CRTAP, CSGALNACT1, CSK, CSNK1E, CSRP1, CTNND2, CTSE, CTSF, CXXC5, CYBC1, CYFIP2, D2HGDH, DACT3, DAG1, DALRD3, DAPK1, DCAKD, DCLRE1C, DCXR, DDHD2, DDX39B, DDX56, DEDD, DENND6B, DGKZ, DIP2A, DMAC2L, DNAJC14, DNAJC6, DNAJC7, DOCK4, DOCK9, DOK3, DPP8, DPY19L3, DST, DTWD2, DTX2, DUT, DYRK1A, E2F4, ECI1, ECSIT, EDC4, EDIL3, EFCAB14, EFEMP1, EFR3A, EIF3C, EIF5A, ELAVL4, ELF2, EML2, ENOPH1, EOLA1, EPB41L3, EPN2, EPS8, ERBIN, ERC1, ERCC1, ESS2, EVL, EXD3, EXOC1, EXOC3, EXT2, FAAP20, FADS2, FAM120A, FAM13C, FAM161A, FAM168B, FAM174A, FAM20A, FAM219A, FANCM, FASN, FASTKD1, FBXL3, FBXO10, FBXW11, FERMT2, FEZ2, FGF1, FGFR2, FHL1, FKBP8, FLNA, FOSL2, FOXP1, FRMD8, FTH1, FUT8, FUZ, FXYD6, FYCO1, GABRA2, GABRG2, GAD1, GAPVD1, GAS2L1, GCA, GET1, GFOD1, GGA1, GGCT, GHITM, GLCCI1, GMDS, GNAS, GOLGB1, GOLIM4, GOLM1, GOPC, GPAA1, GPBP1, GPBP1L1, GPM6A, GPM6B, GPS2, GPX4, GRB2, GRINA, GRK4, GRM3, GSDMB, GSE1, GTF2A1, GTF3C4, GTF3C5, GTPBP10, GUK1, H3-3B, H4C15, HACL2, HADHB, HAPLN2, HCCS, HDAC10, HDAC11, HDAC2, HDAC6, HDAC7, HFM1, HHATL, HIF3A, HIRIP3, HLA-A, HM13, HMCES, HMGN1, HNRNPD, HNRNPL, HNRNPUL1, HPCAL1, HSCB, HSF1, IFI44, IGSF1, ILF2, ILF3, INAVA, INSIG1, INTS1, INTS3, IQCK, IQSEC1, IRAK1, IST1, ITIH4, ITM2C, IVD, JAKMIP1, JAM3, KANK1, KANK2, KAT2A, KAT6B, KATNBL1, KCNAB3, KCNH8, KCNQ5, KCTD15, KHNYN, KIF13A, KIF1B, KLC1, KLHDC9, KLHL7, KMT5B, KRIT1, KTN1, L1CAM, L3MBTL1, LAMA4, LAMA5, LARP6, LARP7, LAS1L, LDLR, LETMD1, LHFPL2, LHX2, LIMS1, LMBR1L, LMTK1, LONRF1, LOXHD1, LRIF1, LRIG1, LRRC8A, LSM14A, LTBR, LUC7L, LUC7L2, LYNX1, LZTS2, MACROH2A1, MAGIX, MAN2C1, MANEAL, MAP2K3, MAP3K1, MAP3K7, MAP4K3, MAP4K5, MAP7D1, MAP9, MAPK10, MAPKAPK3, MARF1, MARK3, MATCAP2, MAU2, MBP, MCCC1, MCF2L, MCMBP, MDM2, MDM4, MEF2C, MEMO1, MERTK, MEST, METTL1, METTL15, METTL21A, METTL26, MFF, MFSD1, MGLL, MICOS13, MINPP1, MIX23, MOCS1, MOG, MPP2, MPST, MRAS, MROH1, MRPL53, MRPL55, MRPS25, MSANTD2, MSI2, MT1E, MTCL1, MTMR4, MTSS2, MVB12A, MYCBP2, MYG1, MYL12B, MYO10, MYO18B, MYRF, N4BP2L1, NADK, NAIP, NAV2, NAXD, NBPF10, NBPF8, NCALD, NCOR1, NDRG2, NDRG4, NDST1, NDUFS1, NDUFS7, NEK3, NEMF, NFE2L2, NFYC, NIT1, NLRC5, NME2, NNT, NONO, NPAS3, NQO1, NR2E1, NR2F2, NRL, NRXN3, NSMF, NT5C3B, NT5E, NTAN1, NUBP2, NUDT4, NUMA1, NXN, OAZ1, OBSL1, ODF2L, OGA, OGT, OLFM1, OPN4, OSBPL1A, OSBPL8, OTUD5, OXSM, P4HA1, P4HB, P4HTM, PABPC1, PAM, PCBP2, PCF11, PCK2, PDCD2, PDCD6, PDE2A, PDHA1, PDIA3, PDLIM5, PDZRN3, PEX11B, PFDN5, PFKFB3, PGAP2, PGRMC1, PHACTR3, PHLDB1, PICK1, PIGA, PIGF, PIP4P1, PKN1, PKP4, PLAA, PLCB1, PLCL1, PLPP1, PLSCR1, PLSCR5, PLXNB1, PLXNB3, PMS2, PNCK, PNMA8A, POC1B, POLG, POLR2J3, POR, PPIG, PPM1M, PPP1R16B, PPP1R1B, PPT2, PREPL, PRICKLE1, PRKRIP1, PRNP, PRRT1, PSMA4, PSMC5, PSMF1, PSTK, PTGES3, PTGR3, PTK2, PTPN6, PXDC1, QDPR, QKI, RAB5B, RABGEF1, RABL2B, RABL6, RAD52, RAD9A, RAI2, RALY, RANBP3L, RAP1GAP, RASA4B, RBFOX1, RBKS, RBL2, RBM26, RBPMS, RCAN1, RCAN2, RCC1L, RDH13, RGN, RHOC, RIMS2, RIOK3, RIPOR1, RMDN3, RNASET2, RNF123, RNF13, RNF146, RNF150, RNF170, RNF187, RNF213, RNF24, RNF31, RNF44, RNFT2, RPAP1, RPL10, RPL23, RPL27A, RPL8, RPP21, RPRD1A, RPS17, RPS3, RPS6KL1, RPUSD3, RREB1, RSF1, RSRP1, RTN3, RUBCN, SALL2, SAP130, SARAF, SATB1, SCARA3, SCN5A, SCP2, SCPEP1, SEMA3B, SEMA3G, SEMA5B, SENP3, SENP6, SEPHS1, SERGEF, SETDB1, SETMAR, SETX, SEZ6L, SF1, SF3B2, SGIP1, SGSH, SH2D1A, SH3BGR, SH3YL1, SHF, SHISA5, SIGMAR1, SIMC1, SIRT7, SLC11A2, SLC15A4, SLC1A3, SLC25A17, SLC25A22, SLC25A29, SLC29A2, SLC2A11, SLC2A4RG, SLC30A10, SLC35A3, SLC35E2B, SLC35F5, SLC35F6, SLC38A1, SLC38A6, SLC39A12, SLC41A3, SLC44A5, SLMAP, SMIM11, SNAP91, SNX22, SNX3, SNX32, SNX5, SORBS2, SP3, SPCS1, SPEG, SPG21, SPICE1, SPINT2, SPRED3, SPRN, SPSB3, SRGAP2, SRPK3, SRSF2, SRSF7, SS18, ST3GAL4, ST3GAL5, ST6GAL1, ST6GALNAC6, ST8SIA5, STAG2, STARD3, STARD9, STAT5A, STMN1, STOML1, STX7, STXBP1, STXBP6, SUGP2, SUMO3, SUPT7L, SURF4, SWAP70, TAF1D, TAFA2, TANC1, TAOK3, TAP1, TAP2, TAX1BP1, TBC1D7, TBCE, TCAIM, TCP1, TCTN1, TDP1, TEAD4, TEP1, TEX2, TF, TFE3, TFRC, THUMPD3, TIAL1, TJP2, TLN1, TM7SF2, TMC5, TMC7, TMEM120B, TMEM123, TMEM14C, TMEM179B, TMEM229B, TMEM232, TMEM25, TMEM260, TMEM37, TMEM9B, TMUB1, TNFSF12, TNFSF13, TNS2, TOR1AIP1, TP53INP2, TPST2, TPT1, TRAPPC12, TRAPPC2L, TRERF1, TRIB2, TRIM24, TRIM27, TRIM32, TRIM36, TRIM52, TRIM69, TRIO, TRO, TRPT1, TSC2, TSGA10, TSHZ1, TSPAN17, TSPAN3, TSPOAP1, TTLL11, TTYH1, TUBA4A, TUBGCP2, TVP23C-CDRT4, TXNL4A, TYK2, U2SURP, UBAC1, UBAP1, UBE2E2, UBN1, UBP1, UBR5, UBXN4, UGP2, UNC5B, UQCC5, URB1, UROS, USF2, USP1, USP11, USP19, USP21, USP33, USP36, USP38, USP48, VAMP2, VCL, VDAC2, VHL, VIM, VKORC1, VOPP1, VPS35L, VPS8, VTI1B, WBP1, WDTC1, WFS1, WRAP73, WTAP, XIAP, YBX3, YKT6, YTHDF2, YTHDF3, YWHAH, ZBED5, ZBTB1, ZDHHC8, ZFAND1, ZFAND6, ZFTRAF1, ZHX3, ZIC1, ZMAT1, ZNF12, ZNF174, ZNF181, ZNF273, ZNF394, ZNF395, ZNF419, ZNF462, ZNF471, ZNF511, ZNF580, ZNF608, ZNF74, ZNF76, ZNF875, ZSWIM7, ZZZ3

Column: Table_4.XLSX-Table_S4-Unnamed_7
Caption: 4,056 and 1,200 differentially spliced ASEs were identified in AD and AsymAD samples, respectively (**Supplementary Tables 4**)  Click here for additional data file
Genes (2161): AACS, AADAT, AAGAB, ABAT, ABCA10, ABCA2, ABCA9, ABCB6, ABCB9, ABCC10, ABCC8, ABCF3, ABHD11, ABHD14A, ABI2, ABLIM2, ABLIM3, ACAA1, ACAD11, ACAD8, ACADVL, ACAP3, ACBD4, ACBD5, ACCS, ACE, ACHE, ACIN1, ACOT7, ACOX3, ACSF3, ACSL1, ACSL6, ACTB, ACTG1, ACTN1, ACTN4, ACTR2, ACVR1B, ACVR2A, ADAM15, ADAM29, ADAMTS13, ADAMTSL1, ADCY4, ADCY7, ADD1, ADD3, ADGRB2, ADGRD1, ADGRG1, ADGRL2, ADHFE1, ADI1, ADORA1, ADPGK, ADPRHL1, AFAP1, AFDN, AFTPH, AGAP1, AGAP2, AGAP3, AGBL3, AGFG1, AGK, AGPAT4, AHCTF1, AIFM1, AIFM3, AIRE, AKIP1, AKR1A1, AKR1B1, AKR1C2, AKR1E2, AKT2, AKTIP, ALAD, ALDH1A2, ALDH3A2, ALDH6A1, ALG13, ALKBH3, ALS2CL, AMACR, AMBRA1, AMN1, AMOTL2, AMPH, AMY2B, ANAPC15, ANAPC5, ANGEL2, ANK1, ANK2, ANK3, ANKHD1, ANKRD13B, ANKRD13D, ANKRD17, ANKRD36B, ANKRD36C, ANKRD42, ANKRD46, ANKRD54, ANKRD65, ANKRD9, ANKS1B, ANKS6, ANKZF1, ANLN, ANO10, ANP32E, ANTKMT, ANXA7, AOPEP, AP1B1, AP1G1, AP1G2, AP2A1, AP2A2, AP3S2, AP4M1, AP5Z1, APBA2, APBB1, APBB3, APC2, APEH, APIP, APLP2, APMAP, APP, APRT, ARAP1, ARAP3, ARFGAP1, ARFGEF1, ARGLU1, ARHGAP17, ARHGAP21, ARHGAP22, ARHGAP26, ARHGAP39, ARHGAP4, ARHGAP44, ARHGAP5, ARHGAP6, ARHGAP9, ARHGDIA, ARHGDIG, ARHGEF1, ARHGEF10, ARHGEF10L, ARHGEF17, ARHGEF2, ARHGEF28, ARHGEF7, ARID1A, ARL13B, ARL16, ARL6IP4, ARMC8, ARMCX4, ARMCX5, ARMH1, ARPC4, ARPP19, ARPP21, ARRB2, ARRDC1, ARRDC3, ARVCF, ASAH1, ASAP1, ASB3, ASGR1, ASH1L, ASIC3, ASNS, ASPA, ASPH, ASPSCR1, ASS1, ASTE1, ASXL1, ATAD3B, ATAT1, ATF2, ATF7IP, ATG101, ATG12, ATG13, ATG16L2, ATG7, ATL1, ATL2, ATMIN, ATOSB, ATP13A1, ATP13A2, ATP1A1, ATP1B1, ATP1B3, ATP2A2, ATP2B1, ATP2C2, ATP4A, ATP5F1C, ATP5MC2, ATP5MJ, ATP5PF, ATP6V0A1, ATPAF2, ATRIP, ATRX, ATXN1, ATXN2L, AUP1, AURKA, AXIN1, AXL, B2M, B3GAT1, B3GNT4, B4GALNT1, B4GALNT3, B4GALT2, B4GALT4, B4GALT6, B9D1, BACC1, BAIAP3, BAX, BAZ2B, BCAP29, BCAS3, BCAT1, BCKDK, BCL11A, BCL2L1, BCL2L13, BCL7A, BCOR, BCR, BDH1, BEAN1, BEGAIN, BEND5, BEST3, BEX4, BICD2, BID, BIN1, BKGD, BLCAP, BLOC1S6, BLTP1, BMP1, BPHL, BPTF, BRAT1, BRD1, BRD2, BRPF3, BRSK2, BSCL2, BSG, BTN2A1, BTRC, C10orf105, C10orf53, C10orf88, C11orf91, C12orf43, C15orf61, C19orf25, C1orf159, C22orf39, C2CD5, C2orf68, C2orf80, C6orf136, C9orf72, CAB39, CACNA1A, CACNA1D, CACNA2D2, CACNB2, CACNB3, CAD, CADPS, CADPS2, CALCB, CALCOCO2, CALHM4, CALHM6, CALM1, CALM3, CAMK1, CAMK2B, CAMK2D, CAMK2G, CAMKK1, CAMKK2, CAMTA1, CAMTA2, CANT1, CAP2, CAPNS1, CAPS2, CARF, CARMIL2, CARS1, CASK, CAST, CATSPER2, CBR1, CBS, CBX5, CC2D1B, CCDC102B, CCDC120, CCDC126, CCDC136, CCDC144A, CCDC157, CCDC18, CCDC181, CCDC183, CCDC24, CCDC28B, CCDC57, CCDC59, CCDC78, CCDC82, CCDC88B, CCNA1, CCNB1, CCND3, CCNG2, CCNL1, CCNL2, CCNQ, CCP110, CCT5, CD200, CD46, CD55, CD6, CD63, CD99L2, CDC14B, CDC25B, CDC42, CDC42SE1, CDH23, CDH8, CDIPT, CDK10, CDK11A, CDK18, CDK2AP1, CDK5RAP2, CDK5RAP3, CDO1, CDON, CDR2, CELF1, CELF3, CELF4, CELF5, CELSR2, CENPN, CENPT, CENPV, CEP15, CEP164, CEP170, CEP350, CEP57, CEP68, CEP78, CERKL, CERS1, CERS4, CERS5, CES2, CES4A, CFAP20, CFAP298, CFAP410, CFAP52, CFAP65, CFAP69, CFAP74, CFAP92, CFLAR, CHD2, CHD4, CHD5, CHFR, CHID1, CHL1, CHMP1A, CHMP4A, CHN1, CHN2, CHORDC1, CHRD, CHRDL2, CHST10, CHTOP, CIAO1, CIBAR1, CIMIP6, CIP2A, CIRBP, CISD1, CIT, CITED1, CIZ1, CKMT1B, CLASP1, CLASP2, CLASRP, CLCN7, CLDN12, CLDND1, CLEC10A, CLEC12A, CLEC4E, CLEC4F, CLINT1, CLIP1, CLIP2, CLK3, CLNS1A, CLSTN1, CLTA, CLTB, CLTCL1, CLU, CLUL1, CMAS, CMC2, CMIP, CMTR1, CNEP1R1, CNIH1, CNKSR2, CNNM1, CNNM2, CNNM3, CNOT3, CNOT9, CNTROB, COA5, COASY, COBL, COBLL1, COCH, COL12A1, COL16A1, COL7A1, COMT, COPS7A, COQ10A, CORO6, COX18, CPEB1, CPEB3, CPLANE1, CPM, CPNE1, CPNE6, CPSF4, CPSF7, CPT1C, CRAT, CRB1, CREB3, CREB3L4, CRELD1, CREM, CRIP2, CRMP1, CRTAC1, CRY1, CRYGN, CSDE1, CSNK1A1, CSNK1D, CSNK1E, CSNK2A1, CSTF2, CSTPP1, CTBP2, CTC1, CTDP1, CTDSP1, CTNNA1, CTNND1, CTSB, CTXN2, CUTA, CWC15, CXXC5, CYP24A1, CYP2J2, CYP4A11, CYREN, CYRIB, CYTH2, DAB2IP, DACH2, DBF4B, DBI, DBN1, DBNDD2, DBNL, DCAF10, DCAF4, DCAKD, DCLK1, DCLRE1C, DCTD, DCTN1, DCUN1D2, DCUN1D5, DDR1, DDX17, DDX19A, DDX25, DDX39B, DDX46, DDX51, DDX55, DDX56, DEAF1, DECR1, DEGS1, DENND1A, DENND2B, DENND5A, DERL2, DESI1, DGAT1, DGAT2, DGKA, DGKB, DGKZ, DGLUCY, DHDDS, DHRS3, DIS3L2, DLEU7, DLG1, DLG3, DLGAP1, DLGAP4, DLX1, DLX6, DMAC2, DMAC2L, DMPK, DMTF1, DMTN, DNAAF1, DNAAF5, DNAAF9, DNAH1, DNAJC10, DNAJC13, DNAJC14, DNAJC2, DNAJC5, DNAJC6, DNHD1, DNM1L, DNM2, DNM3, DOC2A, DOCK4, DOCK9, DOK3, DOLPP1, DOP1A, DPF1, DPF2, DPH1, DPH7, DPM2, DPP10, DPP6, DPP7, DPY19L2, DPY19L3, DRC8, DRG2, DSN1, DST, DTNA, DTNB, DUSP18, DUSP28, DUSP3, DVL1, DVL2, DXO, DYNC1H1, DYNC1I1, DYNC1I2, DYNC1LI1, DYNC2H1, DYNLL1, DYNLT3, DYRK4, E2F3, ECE2, ECI2, EDC4, EEF1AKMT2, EEF1B2, EEF1D, EEF1E1, EFEMP1, EGF, EHBP1, EHMT2, EIF1AD, EIF2B5, EIF4E1B, EIF5A, EIF6, ELAC2, ELAVL3, ELAVL4, ELF2, ELK1, ELMO1, ELMOD3, EMID1, EMX1, ENAH, ENC1, ENDOV, ENGASE, ENO2, ENSA, ENTPD4, ENTPD5, ENTPD6, ENTR1, ENY2, EOLA1, EPB41L1, EPB41L2, EPB41L3, EPHA5, EPHB1, EPHB6, EPN1, EPN3, ERBB3, ERBIN, ERCC1, ERGIC2, ERGIC3, ERI2, ERI3, ERLEC1, EVI5, EVI5L, EVL, EWSR1, EXD3, EXOC7, EXOSC3, EYS, FAABTP, FAAP20, FAM107B, FAM111A, FAM114A2, FAM120B, FAM131A, FAM149B1, FAM153A, FAM169A, FAM177A1, FAM184A, FAM193B, FAM219A, FAM227B, FAM234B, FAM53C, FAM81A, FANCI, FAT1, FBLN7, FBXL2, FBXL6, FBXO10, FBXO11, FBXO3, FBXO44, FBXO9, FBXW11, FBXW7, FCSK, FDPS, FERMT2, FEZ2, FGF1, FGF12, FGF13, FGF17, FGFR1, FGFR2, FHAD1, FHL1, FHL2, FIBP, FIGNL1, FIP1L1, FIS1, FKBP2, FLACC1, FLNA, FMN2, FMNL1, FOXP2, FPGS, FRS2, FUBP3, FUZ, FXR1, FXYD1, FXYD6, FYN, GABARAPL1, GABRA1, GABRA2, GABRA5, GABRB1, GABRG2, GAD1, GAD2, GALNT17, GARNL3, GATAD2A, GATD1, GBA2, GCA, GCDH, GDAP1, GDPD2, GET1, GFOD1, GFRA2, GFUS, GGA1, GGA2, GGCT, GGT5, GGTA1, GIPC1, GIT1, GJB6, GKAP1, GLDC, GLMP, GLOD4, GLRA2, GLS2, GLT1D1, GMPR2, GNAL, GNAS, GNB3, GNLY, GNPDA2, GNPTG, GOLGA2, GOLGA4, GOLGA8B, GOLM1, GORASP2, GOSR2, GPAA1, GPATCH4, GPBP1, GPC1, GPCPD1, GPHN, GPI, GPM6B, GPR137, GPR155, GPR162, GPR78, GPRASP3, GPRC5B, GPS2, GPX4, GRAMD1A, GRB10, GRIA1, GRIA2, GRIA4, GRIK1, GRIN1, GRIP1, GRK6, GRM2, GRM4, GSDMB, GSDME, GSE1, GSG1, GSTA4, GSTM2, GSTZ1, GTF2H2, GTF2IRD1, GTF3C4, GTPBP3, GUCY1B1, GUF1, GUK1, GUSB, GYG1, H3-3B, H4C15, HAGHL, HBD, HBS1L, HCN3, HDAC10, HDAC5, HDAC7, HECTD4, HECW1, HECW2, HESX1, HEXD, HFE, HFM1, HGFAC, HGS, HHATL, HIBCH, HIKESHI, HIRIP3, HLF, HM13, HMCES, HMGN1, HNRNPA1, HNRNPD, HNRNPF, HNRNPH1, HNRNPH3, HNRNPK, HNRNPUL1, HOPX, HP1BP3, HPCAL1, HS6ST2, HSBP1, HSCB, HSD11B1L, HSD17B1, HSD17B12, HSD17B4, HSF1, HSF4, HSP90AB1, HSPD1, HTR1E, HTR2A, HTRA2, HTT, HYAL2, HYDIN, IAH1, IARS1, ICA1, ICMT, IDH3A, IDH3B, IDH3G, IFFO1, IFI27L1, IFI27L2, IFT20, IFT22, IFT38, IGF1, IGFN1, IKBKB, IL11RA, IL13, IL17RC, IL1RAP, IL20RA, IMMT, INAVA, INF2, ING2, INHBE, INPP4B, INPP5J, INTS10, INTS12, INTS3, INTS6L, INVS, IPO4, IPO5, IPO9, IQCJ-SCHIP1, IQSEC1, IRAG2, IRF9, ITGA6, ITGB1BP1, ITGB3BP, ITGB4, ITPR1, ITPRID2, ITSN1, IVD, IZUMO4, JAG2, JAKMIP1, JDP2, KALRN, KANSL1L, KANSL3, KAT2A, KAT5, KAT6B, KATNB1, KATNBL1, KCNA1, KCNA2, KCNAB1, KCNC2, KCNG3, KCNH8, KCNIP4, KCNK1, KCNMA1, KCNS3, KCNT1, KCTD1, KCTD19, KCTD9, KDM1B, KDM2B, KHDRBS3, KIAA0930, KIAA1191, KIAA1755, KIDINS220, KIF21B, KIF2A, KIF6, KLC1, KLC2, KLHDC2, KLHDC4, KLHL20, KLHL21, KLHL35, KLK7, KMT5B, KREMEN2, KRT222, KRT5, KTN1, L1CAM, L3HYPDH, L3MBTL1, LAMA4, LAMB1, LAMP2, LAMP5, LAMTOR2, LAMTOR4, LARP7, LAS1L, LCAT, LDB2, LDHA, LEF1, LENG8, LEPR, LETMD1, LGALSL, LGI3, LHFPL5, LHPP, LHX2, LILRA2, LIMCH1, LIMD2, LIN52, LNPK, LOC102724197, LONP2, LPCAT4, LRCH1, LRFN4, LRIF1, LRPAP1, LRRC14, LRRC23, LRRC27, LRRC28, LRRC34, LRRC4C, LRRC7, LRRC8D, LRRCC1, LRRFIP1, LRRFIP2, LRRK2, LRRN3, LSM14B, LSP1, LTA4H, LTO1, LUC7L, LUC7L3, LY6E, LY6G5C, LYNX1, LYPD6B, LYSMD4, LZTS2, MACF1, MACIR, MACROH2A1, MADD, MAFK, MAGED2, MAGED4B, MAGI1, MAGIX, MAMDC4, MAN1C1, MAN2A2, MAN2C1, MANEAL, MAP1LC3A, MAP3K1, MAP3K12, MAP3K7, MAP3K9, MAP4, MAP4K4, MAP9, MAPK10, MAPK12, MAPK8IP1, MAPK8IP2, MAPK9, MAPKBP1, MAPRE2, MAPRE3, MAPT, MARK1, MARK2, MARK3, MATR3, MAX, MBD1, MBD3, MBIP, MBNL2, MBOAT7, MBP, MCAM, MCCC1, MCF2L, MCHR2, MCM7, MCOLN1, MCTP1, MCTS1, MDC1, MDK, MDM2, MEAF6, MED21, MED22, MED4, MEF2A, MEF2C, MEF2D, MEIS2, MEIS3, MELTF, MEN1, METTL1, METTL15, METTL21A, METTL25B, METTL26, METTL2B, MFAP3, MFF, MFN2, MFSD1, MFSD12, MGAT5B, MGLL, MGRN1, MGST1, MGST3, MICAL1, MICAL3, MICOS13, MICU2, MIF4GD, MINDY3, MINK1, MIPOL1, MITD1, MIX23, MKRN1, MLF1, MLF2, MLXIP, MLXIPL, MOBP, MOCS2, MOK, MON1A, MORF4L2, MORN1, MOV10L1, MPHOSPH9, MPP3, MPPE1, MPPED1, MPRIP, MRAS, MRI1, MRM2, MRNIP, MROH1, MROH7, MROH8, MRPL27, MRPL28, MRPL32, MRPL37, MRPL4, MRPL48, MRPL51, MRPL52, MRPL55, MRPS18C, MRPS25, MRPS5, MRTO4, MS4A6A, MSMP, MSRA, MSRB1, MT1E, MT1F, MT1G, MTCL1, MTFR1L, MTG1, MTHFR, MTMR11, MTSS2, MTTP, MTURN, MUS81, MUTYH, MVK, MXRA7, MYCBP2, MYH10, MYH14, MYLK3, MYO15A, MYO5A, MYO6, MYT1L, MZT2B, N4BP2L1, NAA10, NAA60, NAB2, NABP2, NADK2, NAGPA, NAP1L1, NAPB, NAPRT, NARF, NAV2, NAXD, NBPF8, NBPF9, NCALD, NCAM1, NCAPH, NCDN, NCEH1, NCKAP1, NCKAP5L, NCMAP, NCOA7, NCOR1, NCOR2, NDRG2, NDRG4, NDUFA10, NDUFB2, NDUFB5, NDUFS2, NDUFS8, NECAP1, NEFM, NEIL1, NEK1, NEK9, NELFE, NELL2, NEMF, NEO1, NETO2, NEURL1, NFASC, NFATC3, NFIC, NFIX, NFKBIL1, NIPA1, NIT1, NKAIN2, NKIRAS2, NLGN4Y, NLN, NLRX1, NME1, NME3, NME4, NME6, NMNAT1, NMU, NNT, NOL4, NOL8, NOMO1, NOP56, NOVA1, NPC1, NPHP1, NPL, NPM2, NPRL2, NPTN, NR2C2AP, NR3C1, NR4A1, NRCAM, NREP, NRG1, NRG4, NRXN2, NRXN3, NSD2, NSMF, NSRP1, NSUN5, NTAQ1, NTM, NTNG1, NTPCR, NUBP2, NUCB2, NUCLEOLIN, NUDT22, NUDT4, NUMA1, NUP54, NUP93, NVL, NXPH1, OARD1, OAZ1, OCIAD1, ODAD4, ODC1, ODF2L, OGT, OLFM1, OLFM3, OLIG1, OPN4, OPRL1, OPTN, ORMDL1, OSBP2, OSBPL10, OSBPL1A, OSBPL8, OSBPL9, OSCP1, OTUB1, OXR1, P2RX2, P2RX5, P2RX6, P3H3, PA2G4, PABIR2, PACRGL, PACS2, PACSIN1, PACSIN2, PADI4, PAICS, PAIP1, PAK1, PAK4, PAK6, PAM, PANK2, PAPOLA, PARL, PARP11, PARP2, PARP6, PAX5, PAX6, PAXBP1, PAXX, PBRM1, PCBP2, PCBP3, PCDH1, PCDH8, PCGF3, PCK2, PCLO, PCNX2, PCSK2, PCTP, PCYOX1L, PDCD10, PDCD5, PDE4A, PDE4B, PDE4D, PDE4DIP, PDHA1, PDHX, PDIA2, PDIA3, PDIK1L, PDZD2, PDZD4, PELI3, PEX19, PEX5L, PFDN5, PFKFB3, PFKM, PFKP, PFN2, PGAP2, PGM3, PGS1, PHACTR3, PHC1, PHF20L1, PHF7, PHF8, PHKB, PHYHIP, PHYKPL, PI16, PIAS2, PICALM, PICK1, PIDD1, PIGH, PIGQ, PIGX, PIK3C2G, PIK3C3, PIK3R1, PILRB, PIN1, PIP4P1, PIP5K1C, PISD, PITHD1, PITRM1, PKD1, PKD1L2, PKD2, PKM, PKN1, PKNOX2, PKP4, PLA2G6, PLAGL1, PLCB1, PLCH1, PLEC, PLEKHA1, PLEKHA5, PLEKHA6, PLEKHG5, PLEKHM3, PLOD2, PLPBP, PLPP5, PLS3, PLXNB3, PMEPA1, PMPCB, PNCK, PNPLA6, PNPLA7, PNPT1, POGZ, POLE, POLM, POLN, POLR2J3, POLR3H, POMT1, POR, PORCN, PPARGC1A, PPFIA2, PPFIA4, PPFIBP1, PPIG, PPIL2, PPIP5K1, PPM1A, PPM1K, PPM1M, PPOX, PPP1CA, PPP1R12A, PPP1R1A, PPP1R21, PPP2R1A, PPP2R2B, PPP3CA, PPP3CC, PPP4R1, PPP6R3, PQBP1, PRAP1, PRCD, PRCP, PRDM2, PREB, PRKACB, PRKAG2, PRKAR1A, PRKAR1B, PRKRIP1, PRMT2, PRMT8, PRPF38B, PRPF40A, PRPF40B, PRR13, PRR5, PRRC2C, PRRT1, PRRT2, PRSS16, PRSS3, PRUNE1, PRXL2A, PSAP, PSIP1, PSMA5, PSMC6, PSMD10, PSME2, PSMF1, PSTPIP1, PTCH1, PTGR1, PTGR3, PTH2R, PTHLH, PTK2, PTK2B, PTMA, PTMS, PTP4A3, PTPA, PTPN14, PTPRD, PTPRF, PTPRK, PTPRN, PTPRT, PTPRU, PTRH1, PUF60, PUS7L, PXDNL, PXN, PXYLP1, QDPR, QPCTL, QTRT1, R3HDM1, R3HDM2, RAB11FIP3, RAB15, RAB1A, RAB24, RAB25, RAB26, RAB2A, RAB3GAP1, RAB3IP, RAB40B, RAB5B, RAB6A, RABGGTA, RABL2B, RABL6, RACK1, RAD23B, RAD51C, RAD51D, RALBP1, RALGAPA1, RALGDS, RANBP1, RANBP3L, RANGRF, RAP1A, RAP1GAP, RAP1GDS1, RAPGEF1, RAPGEF3, RAPGEF4, RASGRP2, RBBP4, RBFOX1, RBFOX2, RBFOX3, RBM14, RBM24, RBM25, RBM26, RBM3, RBM39, RBM47, RBM6, RBMX, RCE1, RCHY1, REEP1, REEP6, RELL2, RELN, REN, REPS1, RER1, RESF1, RGN, RGS11, RGS12, RGS14, RGS7, RHBDD2, RHOQ, RIDA, RIMKLB, RIMS1, RIMS2, RIMS4, RIT2, RLIG1, RMC1, RMND5B, RNASE1, RNASEH2C, RNASET2, RNF112, RNF130, RNF14, RNF187, RNF207, RNF220, RNF41, RNF8, RNFT2, RNH1, RNPC3, RNPS1, ROBO2, ROGDI, ROM1, RPE, RPH3A, RPL10, RPL27, RPL7, RPL7A, RPLP0, RPN2, RPP21, RPS12, RPS14, RPS2, RPS3, RPS4Y1, RPS6KB2, RPS6KL1, RPUSD3, RRAGB, RRP12, RSPO2, RSRP1, RTKN, RTL10, RTN3, RTN4, RUFY3, RUNX1T1, RUSC1, RUSC2, RWDD2B, RYR1, S100A16, S100A4, SAAL1, SACS, SALL4, SAMD14, SAMD4A, SANBR, SAP30BP, SAPCD1, SARAF, SBF2, SCAMP1, SCAMP5, SCARA3, SCARB1, SCFD2, SCG3, SCHIP1, SCN3A, SCN3B, SCN5A, SCN8A, SCPEP1, SCRN2, SCTR, SDHAF3, SDK1, SDR39U1, SEC11A, SEC24C, SEC31A, SEC61A2, SEMA3B, SEMA6A, SENP7, SEPHS1, SERGEF, SERP2, SERPINA5, SERPINI1, SETD5, SETDB1, SEZ6L2, SF3B2, SFSWAP, SFT2D1, SFXN5, SGCE, SGIP1, SGSH, SGSM3, SH2D3C, SH2D5, SH3BGR, SH3GLB2, SHBG, SHE, SHF, SHISA5, SHROOM3, SIGLEC11, SIK3, SIMC1, SIPA1L1, SIRT2, SIRT3, SKIC2, SKP2, SLAIN1, SLC11A2, SLC12A8, SLC18B1, SLC1A6, SLC22A5, SLC25A11, SLC25A16, SLC25A22, SLC25A23, SLC25A25, SLC25A26, SLC25A27, SLC25A45, SLC26A11, SLC26A6, SLC27A2, SLC2A11, SLC2A6, SLC30A10, SLC35B1, SLC35D4, SLC35E2B, SLC38A1, SLC38A2, SLC39A11, SLC39A12, SLC39A14, SLC3A2, SLC41A2, SLC41A3, SLC44A5, SLC45A4, SLC4A7, SLC4A8, SLC60A1, SLC6A12, SLC6A2, SLC7A6OS, SLC9B2, SLC9D1, SLCO4A1, SLITRK4, SLMAP, SLTM, SMARCA2, SMARCE1, SMG7, SMIM11, SMIM26, SMYD2, SNAP23, SNAP91, SNCA, SNED1, SNRPA1, SNRPD2, SNTG2, SNU13, SNX10, SNX21, SNX22, SNX32, SOD2, SORBS1, SORBS2, SORCS1, SPART, SPATA20, SPATS2L, SPC24, SPECC1, SPEF2, SPEG, SPG7, SPINT2, SPMIP8, SPOCK3, SPON1, SPRY2, SQSTM1, SRC, SRCAP, SRCIN1, SRGAP2, SRPK2, SRRM2, SRSF1, SRSF10, SRSF5, SRSF7, SSR1, ST3GAL6, ST6GAL1, ST6GALNAC6, ST7, ST8SIA5, STARD3, STARD9, STAT1, STEAP2, STK16, STK25, STK36, STMN1, STMN4, STN1, STRADA, STRAP, STRBP, STX16, STX3, STX4, STXBP1, STXBP6, STYXL1, SUGP2, SULT1A3, SULT4A1, SUMF2, SUPT20H, SUPT5H, SUPT7L, SURF4, SVIP, SWAP70, SYBU, SYN2, SYNGR1, SYNJ1, SYNRG, SYS1, SYT1, SYT7, TACC1, TACC2, TAF1, TAF15, TAF9, TAFA5, TAOK3, TARBP1, TARS2, TARS3, TASOR, TATDN1, TATDN3, TAX1BP1, TBC1D3G, TBCE, TBL1X, TBP, TBPL1, TCAF1, TCEA2, TCEAL9, TCF20, TCF4, TCF7, TCP1, TCP11L2, TCTN1, TDP1, TEDC1, TEDC2, TENM2, TEPSIN, TEX2, TGFBR3L, TGS1, THAP3, THOC1, THOC7, THUMPD2, THY1, TIAL1, TIAM1, TIGD6, TIMM17B, TJP1, TLCD3B, TLE2, TLE4, TLK2, TLN2, TM7SF2, TMBIM6, TMEM11, TMEM120B, TMEM126A, TMEM127, TMEM130, TMEM132A, TMEM134, TMEM135, TMEM165, TMEM167A, TMEM169, TMEM179B, TMEM201, TMEM205, TMEM260, TMEM59, TMEM70, TMEM80, TMEM94, TMOD1, TMX3, TNFRSF14, TNFSF12, TNNT2, TNPO1, TNPO3, TNRC6A, TNRC6B, TNS1, TOLLIP, TOM1L2, TOMM40L, TOR1AIP1, TOR2A, TOX2, TOX4, TPBG, TPD52, TPD52L1, TPM1, TPM3, TPRA1, TPT1, TRAF3, TRAPPC14, TRAPPC2L, TRAPPC3, TRIM16, TRIM2, TRIM26, TRIM27, TRIM36, TRIM68, TRIM9, TRIO, TRIT1, TRO, TRPM2, TRPM3, TRPV2, TSC2, TSC22D1, TSC22D3, TSEN15, TSHZ2, TSPAN3, TSPO, TSPOAP1, TSPYL2, TSTD1, TTC19, TTC31, TTC33, TTC39A, TTLL11, TTLL5, TTYH1, TUBA1A, TUBA4A, TUBA8, TUBGCP4, TUBGCP6, TUSC3, TVP23C-CDRT4, TXNRD1, TYRP1, TYW5, TZMP1, U2AF1L4, U2SURP, UBAC2, UBAP2L, UBE2D3, UBE2E2, UBE2J2, UBE2L3, UBE2L6, UBP1, UBR1, UBXN8, UCHL5, UCKL1, UIMC1, UMPS, UNC13B, UNC45A, UNC5A, UNC79, UNC80, UPF3A, UQCC5, UQCC6, UQCRC2, UQCRQ, URI1, USP11, USP16, USP19, USP2, USP20, USP21, USP28, USP43, USP49, UTP23, VAMP1, VAMP2, VAMP8, VARS2, VAV2, VAV3, VDAC2, VDAC3, VEZT, VGF, VGLL4, VIPR1, VKORC1, VLDLR, VMO1, VPS13A, VPS28, VPS8, VSTM2A, VWA5A, VWA5B1, VWC2L, WARS1, WASF3, WBP1, WBP2, WDR45, WDR46, WDR55, WDR59, WDR73, WDR90, WDR97, WFS1, WHR1, WIZ, WNK1, WNK2, WNT2B, WNT5B, WRAP73, WSB2, WSCD2, WTAP, XPA, XPOT, XRRA1, XYLT2, YBX1, YDJC, YIF1B, YIPF2, YPEL3, YPEL4, YTHDC1, YTHDF2, YWHAE, YY1AP1, ZBED11, ZBTB35, ZBTB38, ZBTB7C, ZC3H14, ZC4H2, ZDHHC16, ZDHHC3, ZDHHC8, ZEB1, ZER1, ZFAND1, ZFAND5, ZFAND6, ZFP69B, ZFR, ZFYVE16, ZFYVE19, ZFYVE21, ZFYVE27, ZFYVE28, ZFYVE9, ZGPAT, ZHX3, ZIC1, ZKSCAN1, ZMAT4, ZMYND8, ZNF155, ZNF23, ZNF235, ZNF250, ZNF287, ZNF302, ZNF333, ZNF345, ZNF382, ZNF383, ZNF384, ZNF385A, ZNF410, ZNF415, ZNF500, ZNF512, ZNF518B, ZNF529, ZNF532, ZNF554, ZNF568, ZNF598, ZNF621, ZNF638, ZNF655, ZNF692, ZNF7, ZNF706, ZNF721, ZNF74, ZNF76, ZNF783, ZNF793, ZNF839, ZNF846, ZNF91, ZNF92, ZNG1A, ZNG1E, ZNG1F, ZSWIM7, ZSWIM8, ZYX
